Gene lists read by software from the paper's tables and supplementary files (Rummagene). Names were converted to human gene symbols, whatever the organism studied; row order is not kept.

Genes (123): SH3GL2, EGFR, STAT5B, SMAD2, PIK3CB, LIMK1, MAP3K11, RIN1, CAV1, VAV3, NRAS, SPRY2, RAB5A, SP1, ELK1, MAPK14, FOXO1, JAK2, STAT5A, STAT3, GJA1, MAPK3, CHN2, RAF1, MAP3K2, PTPN5, KRAS, RALA, STAT1, SMAD3, KRT8, EPS8, SOS2, GAB1, ARAF, RPS6KA3, GRB2, PRKCE, MYC, MAPK1, RPS6KA1, PTK2B, PXN, CSK, MAP2K3, PIK3CG, RALBP1, WASL, PRKCB, RHOA, SH3KBP1, MAP2K1, CBL, CRK, PIK3R3, MAPK8, DUSP4, RALB, PIK3CD, DUSP6, PIK3R1, KSR1, MAP3K4, GAB2, SOS1, MAP2K6, HRAS, NCK1, CASP9, CREB1, ERBB2, ERRFI1, CAV2, ERBB3, PIK3R2, RASA1, TNK2, GRB10, RAC1, MAP3K1, MAP2K7, PLD1, DUSP1, EPS15, PRKCZ, PTPRR, VAV2, CDC42, RALGDS, SHC1, PLCG1, PTPN6, MAPK7, BRAF, RGS16, CBLB, BCAR1, PAK1, ERBB4, SRC, BAD, ABI1, VAV1, PDPK1, DNM1, CAMK2A, GRB7, PLD2, APPL1, PRKCI, PRKCA, ARHGEF7, TP53, PIK3CA, EPN1, PTPN11, EGF, MAP2K2, PRKCG, YWHAB, USP6NL, MAP2K4, AKT1
Column: pcbi.1006022.s003.xlsx-Sheet1-ErbB_Network_Humans
Caption: for chi-square distance was not (p = 0.157). We analyzed the real copy numbers (**S2 Table**)  Protein Copy Numbers for the CME and ErbB networks.(XLSX)  Click here for additional data file

Paper: PMC5860782
